Source: Rummagene, which extracts columns of genes from supplementary tables. Genes are given as human symbols even where the study used another organism, and not in the table's order.

Genes (12): ARX, ATRX, CDKL5, CHD2, EHMT1, FMR1, KDM5C, MBD5, MECP2, NSD1, PRICKLE1, SMARCA4
Column: v1.xml-Table_2-Gene

Paper: PMC5565684
